Paper: PMC5115663
Source: Rummagene, which extracts columns of genes from supplementary tables. Genes are given as human symbols even where the study used another organism, and not in the table's order.

Column: pone.0164722.s003.xlsx-abbreviations_Figure_2-Name
Caption: germinal center formation, membrane fluidity, and sperm cell adhesion. All pathways are given in **S3 Table**  The complete list of pathways identified as differentially expressed relative to the stage before during RBD testis development.(XLSX)  Click here for additional data file
Genes (14): CDK5, CETN1, CNR1, DAZL, DYDC1, FAS, KIT, MEIG1, NR3C1, PACRG, RSPH1, TBPL1, TCP1, TSSK1B

Column: pone.0164722.s003.xlsx-abbreviations_Figure_8-Name
Genes (154): ACTR2, AGT, AIF1, ANXA5, APOH, B2M, B4GALT1, BET1, BET1L, BLOC1S1, BTK, C1QBP, CASP3, CD48, CD59, CD63, CD9, CDC42, CDH2, CDK1, CDK5, CDK6, CDKN2D, CFH, CHN1, CLDN7, CMA1, CNTF, CTPS1, CTSS, DHFR, EBNA1BP2, EDA, EIF2AK1, EIF4EBP1, EMP2, EPO, F11R, F2RL1, FAS, FAU, FTH1, FZR1, G6PD, GAPDH, GH1, GLRX, GMFG, GMNN, GNAQ, GNAS, HMGB1, HPRT1, HSP90B1, HSPA8, HSPE1, IDH2, IGF2, IL10, IL5, INS, KIT, LEP, LGALS3, MAL, MAPK1, MAPK14, MAPKAPK2, MBL2, MBP, MDK, MFGE8, MIF, MMP2, MOG, MSRB2, MYD88, NEU1, NFE2L2, NIP7, NKX2-1, NOP58, NPM1, NPY, NR3C1, OSGEP, PDIA3, PIN4, POMP, PRDX6, PSMB8, PSMB9, PSME1, PYCR1, RAB13, RAB27A, RAB7A, RAB8A, RAN, RAP1A, RAP1B, RB1, RGS18, RHOA, RIDA, RPF2, RPL10, RPL11, RPL14, RPL23, RPL23A, RPL27, RPL28, RPL3, RPS10, RPS12, RPS19, RPS2, RPS3, RPS6, RPS9, RRS1, RSL24D1, S100A8, S100A9, SAA1, SBDS, SEC22B, SERPINA1, SERPINE1, SKAP2, SLPI, SPARC, SPI1, STIM1, STX4, STXBP2, SUPT4H1, SURF6, TF, TMSB4X, TNFRSF1B, TSPO, UCK2, UCN, UTP4, VAMP1, VAMP3, VAMP8, VAPA, VTI1A, VTI1B, WDR1, YBX1
